Gene lists read by software from the paper's tables and supplementary files (Rummagene). Names were converted to human gene symbols, whatever the organism studied; row order is not kept.

Genes (1200): A2M, AAK1, ABCB1, ABCC1, ABHD2, ABI1, ACAP1, ACOT9, ACTB, ACTN4, ADAM19, ADAM28, ADAMTS17, ADGRE5, ADGRG1, ADGRG3, ADGRG5, ADK, AFF1, AFF3, AGFG1, AGO2, AGPAT4, AGPAT5, AGTPBP1, AHI1, AHNAK, AHR, AKAP13, AKIRIN2, AKNA, AKT3, ALOX5AP, AMBRA1, AMZ1, ANK3, ANKH, ANKRD10, ANKRD11, ANKRD28, ANKRD33B, ANKRD44, ANTXR2, ANXA1, AOAH, AP1S3, APBA2, APBB1IP, APMAP, ARB2A, AREG, ARF6, ARFGAP3, ARFGEF1, ARFGEF2, ARHGAP10, ARHGAP15, ARHGAP24, ARHGAP25, ARHGAP26, ARHGDIB, ARHGEF3, ARID1B, ARID3A, ARID4B, ARID5B, ARIH1, ARL15, ARL4C, ARMC9, ARMH4, ARPC2, ARSG, ASXL1, ATF6, ATF7IP, ATG5, ATM, ATOSA, ATP10A, ATP13A3, ATP1B3, ATP2B1, ATP2B4, ATP5F1E, ATP8A1, ATP8B4, ATXN1, ATXN7, AUTS2, AXIN1, B2M, B3GNT7, B4GALT1, B4GALT5, BABAM2, BACH1, BACH2, BAIAP2L1, BANK1, BANP, BASP1, BATF, BAZ1A, BCAS4, BCL11A, BCL11B, BCL2, BCL2L11, BCL2L14, BCR, BFSP2, BHLHE40, BICDL1, BIN2, BIRC3, BLK, BLNK, BMP6, BNC2, BPTF, BTF3, BTG2, C1orf21, CADM1, CADPS2, CALM1, CAMK1D, CAMK4, CAPZA1, CARD11, CARD16, CARMIL1, CASK, CASP10, CASP8, CASS4, CAST, CBLB, CCDC200, CCDC91, CCL3, CCL3L3, CCL4, CCL4L2, CCL5, CCND3, CCNH, CCNI, CCSER1, CCSER2, CD2, CD22, CD226, CD247, CD28, CD37, CD38, CD3D, CD3E, CD3G, CD4, CD44, CD47, CD52, CD53, CD55, CD58, CD6, CD63, CD69, CD7, CD74, CD79A, CD79B, CD83, CD8A, CD8B, CD96, CD99, CDC14A, CDC42, CDC42SE2, CDK14, CDK17, CDKAL1, CDKN1A, CELF2, CEMIP2, CEP128, CEP78, CERS6, CFL1, CFLAR, CHCHD3, CHD1, CHKA, CHN2, CHPT1, CHST11, CHST12, CKLF, CLASP1, CLEC2B, CLEC2D, CLIC3, CLIC4, CLMB, CMC1, CMIP, CMSS1, CNOT2, CNOT6L, CNR2, CNST, COBLL1, COL19A1, COMMD1, COMMD6, CORO1B, CORO1C, COTL1, COX7C, CPD, CPEB4, CRADD, CREB3L2, CREM, CRIP1, CROCC, CRTAM, CRY1, CRYBG1, CSGALNACT2, CST7, CTBP2, CTLA4, CTNNB1, CTSC, CTSW, CUL3, CXCR4, CYBA, CYRIA, CYRIB, CYTH1, CYTIP, DACH1, DAGLB, DCC, DDHD1, DDX5, DENND1B, DENND4A, DENND5B, DERL3, DGKH, DGKI, DHRS3, DIAPH1, DIP2A, DMXL1, DNAJB6, DNAJC1, DNAJC3, DNM2, DNMBP, DNPH1, DOCK10, DOCK5, DOCK8, DPYD, DRAM2, DTHD1, DTWD2, DUSP1, DUSP10, DUSP16, DUSP2, DUSP4, DUSP5, DYNC1I2, EBF1, EEF1A1, EEF1B2, EEF1G, EEF2, EFHD2, EHMT1, EIF1, EIF2AK3, EIF2AK4, EIF3E, ELF1, ELL2, ELMO1, ELOVL5, EMB, EML4, ENAM, ENO1, ENTPD1, EPC1, EPSTI1, ERN1, ESR1, ESYT2, ETS1, ETV6, EVI5, EVL, EZR, FAAH2, FAM107B, FAM177A1, FARP2, FAS, FAU, FBXO34, FBXW7, FCER1G, FCGR3A, FCHSD2, FCRL1, FCRL5, FGD2, FGFBP2, FHIT, FKBP2, FKBP5, FNBP1, FNDC3A, FNDC3B, FOS, FOSL2, FOXN3, FOXO1, FOXO3, FOXP1, FOXP3, FRMD4B, FUS, FUT8, FXYD5, FXYD7, FYB1, FYN, G3BP2, GAB1, GAB2, GALM, GALNT11, GALNT2, GAS7, GBP2, GFOD1, GGA2, GK, GK5, GLCCI1, GMDS, GMFG, GNA12, GNA15, GNAQ, GNAS, GNB1, GNB5, GNG2, GNG7, GNLY, GNPTAB, GOLGA8A, GPATCH8, GPCPD1, GPHN, GPR141, GPR171, GPR183, GPRIN3, GRAMD1B, GRB2, GRK3, GRK5, GSAP, GSTP1, GZMA, GZMB, GZMH, GZMM, H1-10, H2AC6, H2BC5, H3-3B, H4C3, HAVCR2, HBS1L, HCST, HDAC9, HDLBP, HELB, HELZ, HERC1, HERPUD1, HERPUD2, HIF1A, HIP1, HIPK1, HIPK2, HIVEP1, HLA-A, HLA-B, HLA-C, HLA-DMB, HLA-DPA1, HLA-DPB1, HLA-DQA1, HLA-DQA2, HLA-DQB1, HLA-DRA, HLA-DRB1, HLA-DRB5, HLA-E, HM13, HMCES, HMGB1, HMGN1, HNRNPC, HNRNPLL, HOPX, HPGD, HS3ST3B1, HSH2D, HSP90B1, HSPA1A, HSPA1B, HSPA5, HSPB1, HVCN1, ICA1, ICOS, ID2, IER2, IFI16, IFITM2, IFITM3, IFNGR2, IGF1R, IGF2R, IGFBP7, IGLL5, IKZF1, IKZF2, IL12RB2, IL1R1, IL1R2, IL21R, IL2RA, IL32, IL6ST, IL7R, IMMP2L, INPP4B, INPP5A, INPP5D, INSR, IQGAP1, IQGAP2, IQSEC1, IRAK2, IRAK3, IRF4, IRF8, ISG20, ITGA4, ITGA6, ITGAL, ITGB2, ITK, ITM2B, ITM2C, ITPR1, ITPRIP, ITSN2, JADE3, JAG1, JAK1, JARID2, JAZF1, JCHAIN, JMJD1C, JMY, JSRP1, JUN, JUNB, KANSL1, KAT2B, KAT6A, KCNQ5, KCTD9, KDM6A, KIF13B, KIR2DL4, KIT, KLF12, KLF6, KLHDC4, KLHL6, KLRB1, KLRC1, KLRC2, KLRC4-KLRK1, KLRD1, KLRF1, KMT2E, KRTCAP2, KYNU, LAPTM5, LARGE1, LCP1, LDHA, LDLRAD3, LDLRAD4, LEF1, LEPROTL1, LIMS1, LINGO2, LITAF, LMAN1, LMNA, LPAR1, LPCAT1, LPIN1, LPIN2, LPP, LRBA, LRIG1, LRRC8C, LRRFIP1, LRRK1, LST1, LTB, LUZP1, LY86, LY9, LYAR, LYN, LYST, MAF, MAFF, MALT1, MAML2, MAML3, MAN1A1, MANBA, MANF, MAP2K1, MAP3K5, MAP3K8, MAP4K3, MAP4K4, MAPK1, MAPRE2, MARCHF1, MAST4, MATK, MBNL1, MBNL2, MBP, MCTP2, MDM2, MECP2, MED13L, MEF2A, MEF2C, MEI1, MERTK, MFHAS1, MGAT4A, MGAT5, MICAL3, MIER1, MRPS6, MS4A1, MSI2, MSN, MT-CO1, MT-CYB, MT-ND1, MT-ND2, MT-ND3, MT-ND5, MT2A, MTFR1, MTSS1, MYBL1, MYCBP2, MYDGF, MYH9, MYL12A, MYL12B, MYL6, MYO1D, MYO1F, MYO5A, MYOM2, MZB1, N4BP2L2, NAB1, NACA, NAMPT, NAP1L1, NAP1L4, NBPF19, NCALD, NCAM1, NCK2, NCOA1, NCOA2, NCOA3, NCOR1, NCOR2, NCR1, NDFIP1, NDUFAF6, NDUFV2, NEGR1, NEK6, NEK7, NFAT5, NFATC2, NFE2L2, NFKB1, NFKBIA, NFKBID, NGLY1, NIBAN1, NIBAN3, NIN, NKG7, NOL4L, NOP53, NOP58, NPC2, NPIPB3, NPIPB4, NPIPB5, NR3C1, NR4A2, NSD3, NSF, NSMCE2, NUGGC, NUP98, OOEP, OPRM1, OSBPL10, OSBPL3, OSBPL5, OSBPL8, OSTF1, OXNAD1, OXR1, PABPC1, PACS1, PAFAH2, PAG1, PAK2, PAM, PAN3, PARP14, PARP15, PARP16, PARP8, PARVB, PATJ, PAX5, PBX4, PCDH9, PCED1B, PCNX1, PDE3B, PDE4A, PDE4B, PDE4D, PDE7A, PDE7B, PDGFD, PDIA4, PDK1, PELI1, PEX14, PFDN5, PFKFB3, PFN1, PHACTR1, PHACTR2, PHF20, PHLPP1, PHTF2, PICALM, PIK3AP1, PIK3CD, PIK3IP1, PIK3R1, PIK3R5, PIKFYVE, PIM2, PIP4K2A, PITPNC1, PKIG, PKM, PLAAT4, PLAC8, PLCB1, PLCG2, PLCL1, PLCL2, PLEK, PLEKHA2, PLEKHA6, PLEKHA7, PLEKHG1, PLXDC2, PMAIP1, PNRC1, POU2AF1, POU2F2, PPFIBP2, PPM1B, PPM1L, PPP1CB, PPP1R16B, PPP2R2B, PPP2R5A, PPP2R5C, PPP3CA, PRDM1, PRDM2, PRDX4, PREX1, PRF1, PRKCA, PRKCB, PRKCE, PRKCH, PRKCQ, PRKG1, PRKX, PRMT9, PRORP, PRRC2C, PRSS23, PSAP, PSME4, PTGDS, PTK2, PTMA, PTPN1, PTPN12, PTPN22, PTPN4, PTPRA, PTPRC, PTPRG, PTPRJ, PXN, PYHIN1, PZP, RAB11FIP1, RAB27A, RAB3GAP1, RAB8B, RABAC1, RACK1, RAD51B, RALGAPA1, RALGPS2, RANBP9, RAP1A, RAP1B, RAP1GAP2, RAPGEF1, RAPGEF2, RAPGEF6, RASA1, RASA2, RASA3, RASGEF1B, RASGRP3, RASSF8, RB1, RBFOX2, RBM39, RBM47, RBM6, RBMS1, RBPJ, RC3H1, RCAN3, RCOR1, RCSD1, REL, RERE, REV3L, RFX2, RGCC, RGPD1, RGS1, RHOH, RIC1, RIN3, RIPOR2, RNF115, RNF125, RNF130, RNF144B, RNF149, RNF19A, RNF213, RNF38, RORA, RPL10, RPL10A, RPL11, RPL12, RPL13, RPL13A, RPL14, RPL15, RPL17-C18orf32, RPL18, RPL18A, RPL19, RPL21, RPL22, RPL23, RPL23A, RPL24, RPL27, RPL27A, RPL28, RPL29, RPL3, RPL30, RPL31, RPL32, RPL34, RPL35, RPL35A, RPL36, RPL36A, RPL37, RPL37A, RPL38, RPL39, RPL4, RPL41, RPL5, RPL6, RPL7, RPL7A, RPL8, RPL9, RPLP0, RPLP1, RPLP2, RPS10-NUDT3, RPS11, RPS12, RPS13, RPS14, RPS15, RPS15A, RPS16, RPS17, RPS18, RPS19, RPS2, RPS20, RPS21, RPS23, RPS24, RPS25, RPS26, RPS27, RPS27A, RPS27L, RPS28, RPS29, RPS3, RPS3A, RPS4X, RPS4Y1, RPS5, RPS6, RPS6KA3, RPS6KA5, RPS7, RPS8, RPS9, RPSA, RRBP1, RSRP1, RTKN2, RUBCN, RUBCNL, RUNX1, RUNX2, RUNX3, S100A10, S100A4, S100A6, S1PR5, SACM1L, SAMD3, SAMHD1, SAMSN1, SARAF, SAT1, SCML4, SDF2L1, SEC11A, SEC11C, SEC14L1, SEC24A, SEC24D, SEC61A1, SEC61B, SEC61G, SEC62, SEC63, SEL1L, SEL1L3, SELENOS, SEMA4D, SEPTIN7, SEPTIN9, SERINC5, SERP1, SERPINB9, SESTD1, SETBP1, SFMBT1, SFMBT2, SGMS1, SGPP1, SH2D1B, SH3BGRL3, SH3KBP1, SIK1, SIK3, SIL1, SIPA1L1, SIPA1L3, SKAP1, SKI, SKIL, SLA2, SLAMF1, SLAMF7, SLC12A6, SLC15A4, SLC25A6, SLC2A3, SLC38A1, SLC44A1, SLC49A4, SLC4A7, SLC7A5, SLFN12L, SMAP2, SMARCA2, SMC6, SMCHD1, SMIM14, SMYD3, SND1, SNED1, SNX2, SNX25, SNX29, SNX8, SNX9, SOD1, SORL1, SOS2, SOX4, SP100, SP110, SP140, SPATS2, SPCS1, SPCS2, SPCS3, SPINK2, SPOCK2, SPON2, SREBF2, SRGAP2, SRGAP2B, SRGAP2C, SRGAP3, SRGN, SRPK2, SRSF5, SRSF7, SSBP2, SSH2, SSR3, SSR4, ST3GAL1, ST3GAL4, ST6GAL1, ST6GALNAC3, STAG2, STAM, STAP1, STAT3, STAT4, STAT5B, STEAP1B, STIM1, STING1, STK10, STK17A, STK17B, STK24, STK38, STK4, STRBP, STX7, STX8, SV2C, SVIL, SWAP70, SYAP1, SYNE1, SYNE2, SYTL2, SYTL3, TAB2, TANK, TAOK3, TARS3, TBC1D22A, TBC1D4, TBC1D5, TBC1D9, TBL1X, TC2N, TCEA1, TCF12, TCF4, TENT4B, TENT5C, TET2, TEX14, TFDP2, TFRC, TG, TGFB1, TGFBR2, TGFBR3, THADA, THEMIS, TIAM1, TIGIT, TLE1, TLE4, TLK1, TMED10, TMED9, TMEM131, TMEM131L, TMEM154, TMEM156, TMEM184C, TMEM243, TMEM258, TMEM71, TMSB10, TMSB4X, TNFAIP3, TNFAIP8, TNFRSF13B, TNFRSF13C, TNFRSF17, TNFRSF18, TNFRSF1B, TNFRSF4, TNFRSF9, TNFSF11, TNFSF8, TNIK, TNRC6B, TNS3, TOB1, TOMM7, TOR3A, TOX, TOX2, TP53INP1, TPD52, TPM4, TPT1, TRAF3, TRAK1, TRAM1, TRAPPC10, TRERF1, TRIB1, TRIO, TRPS1, TSC22D3, TSHZ2, TSPAN14, TSPAN5, TSPAN9, TSPYL2, TTC38, TTC7A, TULP4, TXK, TXNDC11, TXNDC5, TXNIP, TXNRD1, TYROBP, UBA52, UBAC2, UBASH3B, UBC, UBE2D2, UBE2D3, UBE2E2, UBE2F, UBE2H, UBE2J1, UBE2K, UGP2, UHRF2, UPF2, USP12, USP15, USP24, USP34, USP36, USP47, USP48, USP6NL, UST, UTRN, UVRAG, VAV3, VDR, VIM, VMP1, VOPP1, VPREB3, VPS37B, VPS54, WAC, WDFY4, WDR74, WNK1, WNT5B, WWOX, XBP1, XCL1, XCL2, XPO6, XYLT1, YES1, YPEL1, ZBTB16, ZBTB20, ZBTB38, ZC3H12D, ZC3H7A, ZC3HAV1, ZCCHC7, ZDHHC20, ZEB1, ZEB2, ZFAND3, ZFAND6, ZFP36, ZFP36L1, ZFP36L2, ZHX2, ZMIZ1, ZMYM2, ZNF292, ZNF331, ZNF460, ZNF609, ZNF704, ZNF831, ZNRF2
Column: aba1983_Data_S5.txt--gene
Caption: aba1983_Data_S5.txt

Paper: PMC7439502 (part 4 of 4)
